Source: Rummagene, which extracts columns of genes from supplementary tables. Genes are given as human symbols even where the study used another organism, and not in the table's order.

Genes (8): ACTB, CNN1, MFN1, MFN2, MMP2, OPA1, PCNA, TAGLN
Column: OMCL2021-3119953.nxml--Antibody

Paper: PMC8664531
